Paper: PMC10564729
Gene lists read by software from the paper's tables and supplementary files (Rummagene). Names were converted to human gene symbols, whatever the organism studied; row order is not kept.

Column: 41598_2023_43323_MOESM1_ESM.xlsx-Sheet1-Unnamed_4
Caption: genes (from the dbSNP database) for 139 high-frequency PTC-SNPs is shown in Supplementary Table **S1**  Supplementary Table 1
Genes (125): ABCA10 ABCC12 ABHD14B ABO ACSM4 ACTN3 AKR1E2 AMPD1 ATP13A5 ATP6V1G3 C17orf107 CALML4 CASP12 CBY2 CC2D2A CCDC125 CCDC198 CCHCR1 CDH15 CES5A CIMAP1C CLEC7A CLYBL COL9A2 COQ2 CYP2C18 DCANP1 DDX49 DHDH EFCAB13 EME2 ERV3-1 ERVMER34-1 FAM187B FAM81B FASTKD1 FLG2 GAB4 GBGT1 GJB4 GPRC6A HAP1 HYKK IDI2 IFNE IL17RB IL34 KIAA1755 KNG1 KRT83 KRTAP1-1 LAIR2 LCN10 LGALS8 LPL MADD MATK MMP8 MOB3C MOK MS4A12 NDUFV3 OAS3 OLFM4 OPRM1 OR10C1 OR10V1 OR10X1 OR1B1 OR1J1 OR4C16 OR4X1 OR51I1 OR51Q1 OR52J3 OR52N4 OR56A5 OR5AR1 OR7G3 OR8K3 PKD1L2 PKD1L3 PKD2L1 PLA2G2C PNPLA1 PRAMEF2 PRODH PSCA PSRC1 PXDNL SDR42E1 SEC14L4 SERPINA9 SLC22A10 SLC22A24 SLC5A4 SLC5A9 SLC6A18 SLFN13 SMUG1 SPATS1 SPTBN5 STARD6 SULT1C3 SYNE2 TAAR2 TAS2R46 TLR5 TMC3 TPPP2 TRPM1 TTLL3 UGT2A1 ULBP3 UNC93A VWA3B ZACN ZAN ZC3H3 ZIM3 ZNF727 ZNF77 ZNF80 ZNF860 ZNF883
